Paper: PMC11137362
Gene lists read by software from the paper's tables and supplementary files (Rummagene). Names were converted to human gene symbols, whatever the organism studied; row order is not kept.

Column: mmc4.xlsx-Sheet1-Supporting_Table_S3_The_target_genes_predicted_by_Targetscan_tool
Genes (276): HNRNPUL2, SLC39A5, MAPK10, SP8, FARP1, ARHGAP39, KCNJ2, ETV6, ZFYVE26, ANKFY1, FOCAD, ZNF248, MSI2, B4GALNT3, NAV3, AP2M1, NSF, SON, RGL1, HEG1, ZHX3, RNF222, DNAJB9, CCND1, KCNE1, POLR2J2, STMN1, SLC23A2, UBD, GDF11, FAIM2, OSMR, DOK6, PRR14L, TOGARAM2, SRSF2, KLHL15, LAMC2, SLC10A6, NEDD4L, GDPD5, BEST1, PTBP1, CALB1, LPAR3, NOP9, DCAF7, NT5E, JMY, CTIF, CAPRIN1, TP53RK, SLC16A6, PTEN, NOVA1, CLSTN1, TBL1XR1, PTPRF, SELENON, ABI2, NFATC1, INO80D, HYI, DUSP7, C18orf32, ADAMTSL3, ERBB4, SLC30A9, DAAM2, IGSF3, LAMC1, IL17RD, EBAG9, BRWD3, HELZ, GSE1, ARHGAP19, MAP3K3, MBNL3, TGFBR3, DST, PAK4, TP53INP1, CD47, TAOK1, ENTPD1, SACK1F, ANKRD13A, BICD2, ARHGEF12, SMIM14, MYCN, CSRNP1, ETS1, ANAPC15, SOX5, CSRNP3, PPP2R5C, FLRT3, PAK3, FHDC1, GNAO1, FAF1, FUBP1, BCL2L2, JADE2, FOXN2, KIAA1549L, KRAS, BAK1, SKAP2, FAM131B, CBX7, ST6GALNAC3, ANK3, DYRK2, GREM1, GPR27, TCF4, KLF7, ZBTB5, CADM1, PSD4, BAZ2A, ZC3H11A, C1GALT1, CTDSPL2, DLEU7, IDE, PSEN1, E2F6, SLC31A1, SORCS1, INO80, ETV1, TESK2, MRPL3, ARHGEF15, ZNF608, HOXD13, ARNT, GABRQ, FLI1, CLOCK, SCYL3, MOCS2, PLEKHA7, TSC1, UBP1, MSANTD2, SRSF6, MMP19, GRB7, LOXL4, SNX27, KIT, ACAP3, NUFIP2, LRATD1, SYN1, SKP1, RUNX1T1, LAMP2, IRF2BPL, ABHD17A, TMEM260, MYLK, MCL1, EED, KLHL2, MRPL43, CECR2, STX16, IKZF3, GPR146, DYNLL2, ST6GALNAC5, DENND5B, RFX3, SPOPL, CLCN5, ARMC1, FAM168B, PLAU, DNAJC13, SIAH1, CNBP, KMT2A, KMT2E, SLC15A1, ATP5PB, KDM5C, ERBIN, SNRPD3, RBM8A, SRSF7, SF3B1, CCAR1, KHNYN, C6orf132, PET117, CD34, AAK1, ALKBH5, SPECC1L, PLAG1, SNX22, GMFB, TSLIG2, SYT1, RSF1, RBMS1, SEC31B, YWHAZ, LGR4, CNNM2, TNFRSF21, CELSR2, ZFP41, GSR, EPHA10, WDR82, CXXC4, DIO2, TPM2, GSG1L, TRIB2, ING5, PPTC7, TBX20, FAT4, ZNF207, MED14, CALM1, GXYLT1, CDC50A, PCDH1, RPS21, DYRK1A, MMP16, ATXN1, TANC2, NPAS4, HIC2, LUC7L3, CDK17, IGFBP5, ADCY9, DNAJB1, RFFL, NT5DC3, SOS2, EN2, RORA, RGS9BP, PDE10A, SLC35D1, BRPF1, NRIP1, LRP4, DBN1, TGFB2, LRRC8A, TSPAN31, AJUBA, DNAJC16, PPARGC1A, CREBRF, ATOH8, ZNF618, ZNF385B, PLXNC1, CNOT6, TCEA2, N4BP3, ING1

Column: mmc6.xlsx-Sheet1-Unnamed_1
Genes (52): CADM1, ETV1, GPR146, STMN1, CCND1, MYCN, GREM1, E2F6, AJUBA, PAK4, B4GALNT3, DBN1, NEDD4L, CTIF, EPHA10, SYT1, ZNF618, ETS1, GRB7, FLI1, TGFB2, CELSR2, SMIM14, DST, LGR4, KIT, MMP16, DOK6, KCNE1, NFATC1, CSRNP3, LPAR3, LAMC1, MBNL3, ANKRD13A, LRP4, PTPRF, C1GALT1, TANC2, SLC15A1, SNX22, TBX20, PSD4, SACK1F, IGSF3, PLAU, IKZF3, LAMC2, PPP2R5C, KIAA1549L, IGFBP5, DENND5B
